Paper: PMC6257818
Source: Rummagene, which extracts columns of genes from supplementary tables. Genes are given as human symbols even where the study used another organism, and not in the table's order.

Column: etm-16-06-4562.nxml--Gene
Caption: (2−ΔΔCq) (21) using β-actin as an endogenous control gene. Primer sequences are listed in **Table I**  Primer sequencesDLL4NOTCH1AHEY2EFNB2ASLIT2SLIT3ROBO1ROBO2ROBO4FGFR2FGFR3COX2PTP-RBVEGFAAVEGFR-2VEGFR-1PIK3R2β-actin
Genes (12): ROBO4, ROBO1, PIK3R2, HEY2, DLL4, SLIT2, FLT1, SLIT3, ROBO2, FGFR3, FGFR2, MT-CO2
